Paper: PMC10950251
Gene lists read by software from the paper's tables and supplementary files (Rummagene). Names were converted to human gene symbols, whatever the organism studied; row order is not kept.

Column: pone.0300182.s002.docx-1-Unnamed_0
Genes (25): ACKR2, ARHGEF15, ATP5PF, C2, C3, C4A, C5, C6, C6orf47, C7, CENPX, CLIC1, DIO2, DIO3, F10, F2, F3, F5, F7, F8, F9, MAB21L3, PLAC8, PRB3, UBA7
